Paper: PMC12078582
Source: Rummagene, which extracts columns of genes from supplementary tables. Genes are given as human symbols even where the study used another organism, and not in the table's order.

Column: 41698_2025_922_MOESM3_ESM.xlsx-TMB-gene
Genes (765): A2M, ABCA12, ABCA13, ABCA4, ABCB1, ABCB11, ABCB5, ABCC8, ABO, ABTB2, ACACA, ACAN, ACSM1, ACSM2B, ACSM4, ACTB, ACTN3, ADAM18, ADAM2, ADAM29, ADAM32, ADAM7, ADAMDEC1, ADAMTS18, ADAMTS20, ADAMTSL1, ADCY8, ADD2, ADH1C, AEBP2, AFF3, AGAP1, AGBL4, AHNAK, AHNAK2, AKR7L, ALB, ALG1L2, ANK1, ANK2, ANK3, ANKFN1, ANKRD11, ANKRD18A, ANKRD30A, ANKRD36B, ANKS1B, APC, APOB, ARID1A, ARID1B, ARID2, ARPP21, ASIC2, ASTN1, ASTN2, ASXL3, ATM, ATP8B4, ATRX, AUTS2, AXIN1, B2M, BBS9, BCAS3, BCL11A, BCL2, BCL2L14, BEST3, BIRC6, BRAF, BRD4, BRINP2, BRINP3, BSN, BTBD9, C10orf71, C2CD3, C3, C6, C7, CACNA1A, CACNA1B, CACNA1C, CACNA1D, CACNA1E, CACNA1G, CACNA1S, CACNA2D3, CADM2, CAMSAP1, CARD11, CASP8AP2, CASR, CATSPERB, CBFB, CCDC141, CCND3, CCSER1, CD163, CD163L1, CD177, CDC42BPA, CDH1, CDH12, CDH13, CDH18, CDH23, CDH4, CDH8, CDH9, CDK12, CDKAL1, CDKN2A, CEACAM20, CELSR3, CENPF, CEP112, CFH, CFTR, CHD6, CHGB, CHL1, CHODL, CHRM3, CHST9, CLNS1A, CLSTN2, CMYA5, CNBD1, CNOT2, CNTN1, CNTN4, CNTN5, CNTN6, CNTNAP2, CNTNAP4, COL11A1, COL12A1, COL14A1, COL1A1, COL21A1, COL22A1, COL24A1, COL26A1, COL2A1, COL3A1, COL4A3, COL4A4, COL4A5, COL4A6, COL5A1, COL5A3, COL6A3, COL6A5, COL7A1, CORIN, CPM, CPNE4, CPQ, CRB1, CREBBP, CSMD1, CSMD2, CSMD3, CTNNA2, CTNNA3, CTNNB1, CTNND2, CUBN, CUX1, CUX2, CWH43, CYP4F8, DAB1, DAXX, DCC, DCDC1, DCHS2, DDX3X, DDX60L, DENND1A, DGKK, DIAPH2, DLG2, DLGAP1, DLGAP2, DMBT1, DMD, DNAH1, DNAH10, DNAH11, DNAH12, DNAH14, DNAH17, DNAH2, DNAH3, DNAH5, DNAH6, DNAH7, DNAH8, DNAH9, DOCK2, DOCK3, DPP10, DPYD, DSC3, DSCAM, DSG1, DSG3, DSG4, DSP, DST, DYNC2H1, DYSF, EIF2B5, EML5, ENOX1, EP400, EPHA3, EPHA6, EPHA7, EPPK1, ERBB4, ERC2, ERG, ESR1, ESRRG, ETV6, EYA2, EYS, EZH2, F5, FAF1, FAM135B, FAT3, FAT4, FBLN2, FBN1, FBN2, FBN3, FBXL20, FBXO11, FBXW7, FCGBP, FCHSD2, FCRL5, FER1L5, FER1L6, FGF12, FGF14, FHIT, FIP1L1, FLG, FLG2, FLNC, FLT1, FMN2, FOCAD, FOXA1, FOXI3, FOXP1, FOXP2, FRAS1, FREM1, FREM2, FREM3, FRMD4A, FRMPD2, FRS2, FRY, FSIP2, GABRB2, GABRR3, GALNT13, GALNTL6, GATA3, GBA3, GK2, GLRB, GMDS, GNAI2, GNAS, GPC5, GPC6, GPHB5, GPHN, GRIA1, GRID2, GRIFIN, GRIK1, GRIN2A, GRIP1, GRIP2, GRM3, GRM5, GRM8, GTF2IRD1, HCN1, HDAC9, HECW2, HELZ2, HEPH, HERC1, HERC2, HIVEP3, HMCN1, HMGA2, HSPG2, HTT, HUWE1, HYDIN, IGFN1, IGLL5, IGSF10, IKZF3, IL1RAPL1, IMMP2L, IRF8, ITGA8, ITPR1, ITPR2, JRK, KALRN, KANSL1, KCNB2, KCNH5, KCNH7, KCNIP4, KCNMA1, KCNMB2, KCNQ5, KCNS3, KCNT2, KCP, KDR, KIAA1217, KIAA1549, KIF26A, KIF26B, KIF2B, KIF6, KMT2B, KMT2C, KMT2D, KRAS, KSR2, LAMA1, LAMA2, LAMA3, LAMC3, LCT, LILRB1, LINGO2, LOXHD1, LPA, LPP, LRBA, LRP1B, LRP2, LRRC4C, LRRIQ1, LRRK2, LSAMP, LTB, LTBP1, LTBP2, MACF1, MACROD2, MAGEC1, MAGI1, MAML2, MAP2, MAP2K4, MAP3K1, MAP3K14, MARCO, MCTP1, MCTP2, MDM2, MECOM, MED12L, MEN1, MGAM, MGAT4C, MIB1, MICAL3, MLLT10, MMP12, MORC1, MROH2B, MROH5, MSI2, MTAP, MTUS2, MUC12, MUC16, MUC17, MUC19, MUC2, MUC22, MUC5B, MXRA5, MYC, MYCBP2, MYH1, MYH13, MYH15, MYH2, MYH4, MYH8, MYO15A, MYO18B, MYO3A, MYO7A, MYOCD, MYOM2, MYRFL, NAALADL2, NBAS, NBEA, NCALD, NCKAP5, NEB, NEBL, NEFL, NEGR1, NEURL3, NEUROD4, NF1, NFE2L2, NFIA, NFIB, NKAIN2, NKAIN3, NLGN1, NLRC3, NLRP1, NLRP13, NLRP4, NLRP5, NLRP7, NLRP8, NLRP9, NOS1, NPAP1, NPAS3, NRAS, NRG1, NRG3, NRK, NRXN1, NRXN3, NTM, NUP107, NWD1, OBSCN, OR10R2, OR4Q2, OR51I1, OR52E1, OR5AL1, OR6C65, OR8G1, OR8J2, OS9, OTOG, OTOGL, OTOL1, OVCH2, OXR1, PADI6, PAK1, PAPPA, PAPPA2, PARD3, PARD3B, PARP4, PAX5, PBRM1, PCDH15, PCDH18, PCDHA10, PCDHA13, PCDHA5, PCDHB4, PCDHB8, PCLO, PCSK5, PDE10A, PDE1C, PDE4D, PDE4DIP, PEG3, PHLDB2, PIEZO2, PIK3C2G, PIK3CA, PIK3R1, PIM1, PITPNC1, PKD1L2, PKD1L3, PKHD1, PKHD1L1, PLCB1, PLCB4, PLCE1, PLCH1, PLCL1, PLCZ1, PLEC, PLEKHA7, PLEKHH2, PLXNA4, PNLIPRP2, POLQ, POM121L12, POM121L2, POTEA, PPFIA1, PPM1E, PPP1R3A, PPP6R3, PRDM9, PREX2, PRKG1, PRRC2A, PRSS41, PRSS51, PRUNE2, PSG7, PSG9, PTCH1, PTEN, PTK2, PTPRB, PTPRD, PTPRK, PTPRM, PTPRN2, PTPRQ, PTPRR, PTPRS, PTPRT, PUM1, PXDNL, QKI, RAB3IP, RABGAP1L, RAD51B, RALYL, RARA, RB1, RBBP8, RBFOX1, RBP3, RELN, RGPD4, RGS7, RIMBP2, RIMS1, RIMS2, RNGTT, RNLS, ROBO1, ROBO2, ROCK1, RORA, ROS1, RP1, RP1L1, RPS6KA3, RTL1, RUNX1, RUNX1T1, RYR1, RYR2, RYR3, SACK1B, SACS, SALL1, SAMD12, SAMD5, SAMD9, SAMD9L, SCAND3, SCFD2, SCN10A, SCN11A, SCN1A, SCN2A, SCN3A, SCN5A, SCN7A, SCN9A, SDK1, SDK2, SEC22B, SELP, SERPINB11, SETD2, SETDB1, SEZ6L, SGCD, SGCZ, SGK1, SHANK2, SHQ1, SHROOM3, SI, SIGLEC1, SIGLEC16, SIPA1L3, SKAP1, SLC26A8, SLC35E3, SLC38A3, SLC39A11, SLC44A5, SLC8A1, SLC8A3, SLC9C2, SLCO6A1, SLIT2, SMAD4, SMARCA4, SMG1, SMYD3, SNCAIP, SND1, SNTG1, SNX29, SOCS1, SORBS2, SORCS2, SORCS3, SORL1, SOX6, SPAG16, SPAG17, SPATA1, SPEF2, SPEG, SPHKAP, SPIDR, SPON1, SPOP, SPPL2B, SPTA1, SRCAP, SRD5A2, SRGAP2B, SRPK2, ST6GAL2, STAB1, STAB2, STARD9, STAT6, STEAP4, STK31, STK33, STXBP5L, SUMF1, SUPT3H, SVEP1, SYN2, SYNE1, SYNE2, SYNPO2, TACC2, TAF1L, TANC2, TBL1XR1, TBX15, TDRD5, TENM1, TENM2, TENM3, TENM4, TEX14, THADA, THSD4, THSD7B, TINAG, TLL1, TLR4, TMEM132B, TMEM132C, TMPRSS11B, TMPRSS11E, TMPRSS2, TMSB4X, TNFRSF14, TNN, TNR, TNXB, TP53, TPH2, TPO, TPTE, TRANK1, TRAPPC9, TRHDE, TRPM3, TRPM6, TRPS1, TRPV5, TRRAP, TSFM, TSGA10IP, TSHZ2, TTC28, TTC6, TTN, TUBA4B, TUG1, TYW1B, UBR4, UBXN8, UGT2B4, UGT3A1, UGT3A2, UHRF1, UNC13C, UNC5D, UNC79, UNC80, USH2A, USP29, USP32, UVRAG, VCAN, VHL, VMP1, VPS13B, VWDE, WDFY4, WDR49, WDR87, WNK2, WWOX, XIRP2, XKR5, XPR1, XRRA1, ZAN, ZBBX, ZBTB20, ZDBF2, ZFHX4, ZFPM2, ZMAT4, ZNF33B, ZNF469, ZNF518A, ZNF521, ZNF536, ZNF560, ZNF728, ZNF729, ZNF761, ZNF804A, ZNF831, ZNF99

Column: 41698_2025_922_MOESM3_ESM.xlsx-FGA-gene
Genes (785): A2M, ABCA12, ABCA13, ABCA4, ABCB1, ABCB11, ABCB5, ABCC8, ABO, ABTB2, ACACA, ACAN, ACSM1, ACSM2B, ACSM4, ACTB, ACTN3, ADAM18, ADAM2, ADAM29, ADAM32, ADAM7, ADAMDEC1, ADAMTS18, ADAMTS20, ADAMTSL1, ADCY8, ADD2, ADGB, ADH1C, AEBP2, AFF3, AGAP1, AGBL4, AHNAK, AHNAK2, AKR7L, ALB, ALG1L2, ANK1, ANK2, ANK3, ANKFN1, ANKRD11, ANKRD18A, ANKRD30A, ANKRD36B, ANKS1B, APC, APOB, ARID1A, ARID1B, ARID2, ARPP21, ASIC2, ASTN1, ASTN2, ASXL3, ATM, ATP8B4, ATRX, AUTS2, AXIN1, B2M, BBS9, BCAS3, BCL11A, BCL2, BCL2L14, BEST3, BIRC6, BRAF, BRD4, BRINP2, BRINP3, BSN, BTBD9, C10orf71, C2CD3, C3, C6, C7, CACNA1A, CACNA1B, CACNA1C, CACNA1D, CACNA1E, CACNA1G, CACNA1S, CACNA2D3, CADM2, CAMSAP1, CARD11, CASP8AP2, CASR, CATSPERB, CBFB, CCDC141, CCND3, CCNY, CCSER1, CD163, CD163L1, CD177, CDC42BPA, CDH1, CDH10, CDH12, CDH13, CDH18, CDH23, CDH4, CDH8, CDH9, CDK12, CDK14, CDKAL1, CDKN2A, CEACAM20, CELSR3, CENPF, CEP112, CFH, CFTR, CHD6, CHGB, CHL1, CHODL, CHRM3, CHST9, CLNS1A, CLSTN2, CMYA5, CNBD1, CNOT2, CNTN1, CNTN4, CNTN5, CNTN6, CNTNAP2, CNTNAP4, COL11A1, COL12A1, COL14A1, COL1A1, COL21A1, COL22A1, COL24A1, COL26A1, COL2A1, COL3A1, COL4A3, COL4A4, COL4A5, COL4A6, COL5A1, COL5A3, COL6A3, COL6A5, COL7A1, CORIN, CPM, CPNE4, CPQ, CRB1, CREBBP, CSMD1, CSMD2, CSMD3, CTNNA2, CTNNA3, CTNNB1, CTNND2, CUBN, CUX1, CUX2, CWH43, CYP4F8, DAB1, DAXX, DCC, DCDC1, DCHS2, DDX3X, DDX60L, DENND1A, DGKK, DIAPH2, DLG2, DLGAP1, DLGAP2, DMBT1, DMD, DNAH1, DNAH10, DNAH11, DNAH12, DNAH14, DNAH17, DNAH2, DNAH3, DNAH5, DNAH6, DNAH7, DNAH8, DNAH9, DOCK2, DOCK3, DPP10, DPYD, DSC3, DSCAM, DSG1, DSG3, DSG4, DSP, DST, DYNC2H1, DYSF, EGFR, EIF2B5, ELMO1, EML5, ENOX1, EP400, EPHA3, EPHA6, EPHA7, EPPK1, ERBB4, ERC2, ERG, ESR1, ESRRG, ETV6, EYA2, EYS, EZH2, F5, FAF1, FAM135B, FAT3, FAT4, FBLN2, FBN1, FBN2, FBN3, FBXL20, FBXO11, FCGBP, FCHSD2, FCRL5, FER1L5, FER1L6, FGF12, FGF14, FHIT, FIP1L1, FLG, FLG2, FLNC, FLT1, FMN2, FOCAD, FOXA1, FOXI3, FOXP1, FOXP2, FRAS1, FREM1, FREM2, FREM3, FRMD4A, FRMPD2, FRS2, FRY, FSIP2, GABRB2, GABRR3, GALNT13, GALNTL6, GATA3, GBA3, GK2, GLI3, GLRB, GMDS, GNAI2, GNAS, GPC5, GPC6, GPHB5, GPHN, GREB1L, GRIA1, GRID2, GRIFIN, GRIK1, GRIN2A, GRIP1, GRIP2, GRM3, GRM5, GRM8, GTF2IRD1, HCN1, HDAC9, HECW2, HELZ2, HEPH, HERC1, HERC2, HIVEP3, HMCN1, HMGA2, HSPG2, HTT, HUWE1, HYDIN, IGFN1, IGLL5, IGSF10, IKZF3, IL1RAPL1, IMMP2L, IRF8, ITGA8, ITPR1, ITPR2, JRK, KALRN, KANSL1, KCNB2, KCNH5, KCNH7, KCNIP4, KCNMA1, KCNMB2, KCNQ5, KCNS3, KCNT2, KCP, KDR, KIAA1217, KIAA1549, KIF26A, KIF26B, KIF2B, KIF6, KMT2B, KMT2C, KMT2D, KRAS, KSR2, LAMA1, LAMA2, LAMA3, LAMC3, LCT, LILRB1, LINGO2, LOXHD1, LPA, LPP, LRBA, LRP1B, LRP2, LRRC4C, LRRIQ1, LRRK2, LSAMP, LTB, LTBP1, LTBP2, MACF1, MACROD2, MAGEC1, MAGI1, MAGI2, MAML2, MAP2, MAP2K4, MAP3K1, MAP3K14, MARCO, MCTP1, MCTP2, MDM2, MECOM, MED12L, MEN1, MGAM, MGAT4C, MIB1, MICAL3, MLLT10, MMP12, MORC1, MROH2B, MROH5, MSI2, MTAP, MTUS2, MUC12, MUC16, MUC17, MUC19, MUC2, MUC22, MUC5B, MXRA5, MYC, MYCBP2, MYH1, MYH13, MYH15, MYH2, MYH4, MYH8, MYO15A, MYO18B, MYO3A, MYO7A, MYOCD, MYOM2, MYRFL, NAALADL2, NBAS, NBEA, NCALD, NCKAP5, NEB, NEBL, NEFL, NEGR1, NEURL3, NEUROD4, NF1, NFE2L2, NFIA, NFIB, NKAIN2, NKAIN3, NLGN1, NLRC3, NLRP1, NLRP13, NLRP4, NLRP5, NLRP7, NLRP8, NLRP9, NOS1, NOTCH1, NPAP1, NPAS3, NRAS, NRG1, NRG3, NRK, NRXN1, NRXN3, NTM, NUP107, NWD1, OBSCN, OR10R2, OR4Q2, OR51I1, OR52E1, OR5AL1, OR6C65, OR8G1, OR8J2, OS9, OSBPL1A, OTOG, OTOGL, OTOL1, OVCH2, OXR1, PADI6, PAK1, PAPPA, PAPPA2, PARD3, PARD3B, PARP4, PAX5, PBRM1, PCDH11X, PCDH15, PCDH18, PCDH9, PCDHA10, PCDHA13, PCDHA5, PCDHB4, PCDHB8, PCLO, PCSK5, PDE10A, PDE1C, PDE4D, PDE4DIP, PEG3, PHLDB2, PIEZO2, PIK3C2G, PIK3CA, PIK3R1, PIM1, PITPNC1, PKD1L2, PKD1L3, PKHD1, PKHD1L1, PLCB1, PLCB4, PLCE1, PLCH1, PLCL1, PLCZ1, PLEC, PLEKHA7, PLEKHH2, PLXNA4, PNLIPRP2, POLQ, POM121L12, POM121L2, POTEA, PPFIA1, PPM1E, PPP1R3A, PPP6R3, PRDM9, PREX2, PRKG1, PRRC2A, PRSS41, PRSS51, PRUNE2, PSG7, PSG9, PTCH1, PTEN, PTK2, PTPRB, PTPRD, PTPRG, PTPRK, PTPRM, PTPRN2, PTPRQ, PTPRR, PTPRS, PTPRT, PUM1, PXDN, PXDNL, QKI, RAB3IP, RABGAP1L, RAD51B, RALYL, RARA, RB1, RBBP8, RBFOX1, RBP3, RELN, RGPD4, RGS7, RIMBP2, RIMS1, RIMS2, RNF43, RNGTT, RNLS, ROBO1, ROBO2, ROCK1, RORA, ROS1, RP1, RP1L1, RPS6KA3, RTL1, RUNX1, RUNX1T1, RYR1, RYR2, RYR3, SACK1B, SACS, SALL1, SAMD12, SAMD5, SAMD9, SAMD9L, SCAND3, SCFD2, SCN10A, SCN11A, SCN1A, SCN2A, SCN3A, SCN5A, SCN7A, SCN9A, SDK1, SDK2, SEC22B, SELP, SERPINB11, SETD2, SETDB1, SEZ6L, SF3B1, SGCD, SGCZ, SGK1, SHANK2, SHQ1, SHROOM3, SI, SIGLEC1, SIGLEC16, SIPA1L3, SKAP1, SLC26A8, SLC35E3, SLC35F1, SLC38A3, SLC39A11, SLC44A5, SLC8A1, SLC8A3, SLC9C2, SLCO6A1, SLIT2, SMAD4, SMARCA4, SMG1, SMYD3, SNCAIP, SND1, SNTG1, SNX29, SOCS1, SORBS2, SORCS2, SORCS3, SORL1, SOX6, SPAG16, SPAG17, SPATA1, SPEF2, SPEG, SPHKAP, SPIDR, SPON1, SPOP, SPPL2B, SPTA1, SRCAP, SRD5A2, SRGAP2B, SRPK2, ST6GAL2, STAB1, STAB2, STARD9, STAT6, STEAP4, STK31, STK33, STXBP5L, SUMF1, SUPT3H, SVEP1, SYN2, SYNE1, SYNE2, SYNPO2, TACC2, TAF1L, TANC2, TBL1XR1, TBX15, TDRD5, TENM1, TENM2, TENM3, TENM4, TEX14, THADA, THSD4, THSD7B, TINAG, TLL1, TLR4, TMEM132B, TMEM132C, TMPRSS11B, TMPRSS11E, TMPRSS2, TMSB4X, TNFRSF14, TNN, TNR, TNXB, TP53, TPH2, TPO, TPTE, TRANK1, TRAPPC9, TRHDE, TRPM3, TRPM6, TRPS1, TRPV5, TRRAP, TSFM, TSGA10IP, TSHZ2, TTC28, TTC6, TTN, TUBA4B, TUG1, TYW1B, UBR4, UBXN8, UGT2B4, UGT3A1, UGT3A2, UHRF1, UNC13C, UNC5D, UNC79, UNC80, USH2A, USP29, USP32, UVRAG, VCAN, VHL, VMP1, VPS13B, VWDE, WDFY4, WDPCP, WDR49, WDR87, WNK2, WWOX, XIRP2, XKR5, XPR1, XRRA1, ZAN, ZBBX, ZBTB20, ZDBF2, ZFHX4, ZFPM2, ZMAT4, ZNF208, ZNF33B, ZNF469, ZNF518A, ZNF521, ZNF536, ZNF560, ZNF728, ZNF729, ZNF761, ZNF804A, ZNF804B, ZNF831, ZNF99

Column: 41698_2025_922_MOESM3_ESM.xlsx-TBL-gene
Genes (787): A2M, ABCA12, ABCA13, ABCA4, ABCB1, ABCB11, ABCB5, ABCC8, ABO, ABTB2, ACACA, ACAN, ACSM1, ACSM2B, ACSM4, ACTB, ACTN3, ADAM18, ADAM2, ADAM29, ADAM32, ADAM7, ADAMDEC1, ADAMTS18, ADAMTS20, ADAMTSL1, ADCY8, ADD2, ADGB, ADH1C, AEBP2, AFF3, AGAP1, AGBL4, AHNAK, AHNAK2, AKR7L, ALB, ALG1L2, ANK1, ANK2, ANK3, ANKFN1, ANKRD11, ANKRD18A, ANKRD30A, ANKRD36B, ANKS1B, APC, APOB, ARID1A, ARID1B, ARID2, ARPP21, ASIC2, ASTN1, ASTN2, ASXL3, ATM, ATP8B4, ATRX, AUTS2, AXIN1, B2M, BBS9, BCAS3, BCL11A, BCL2, BCL2L14, BEST3, BIRC6, BRAF, BRD4, BRINP2, BRINP3, BSN, BTBD9, C10orf71, C2CD3, C3, C6, C7, CACNA1A, CACNA1B, CACNA1C, CACNA1D, CACNA1E, CACNA1G, CACNA1S, CACNA2D3, CADM2, CAMSAP1, CARD11, CASP8AP2, CASR, CATSPERB, CBFB, CCDC141, CCND3, CCNY, CCSER1, CD163, CD163L1, CD177, CDC42BPA, CDH1, CDH10, CDH12, CDH13, CDH18, CDH23, CDH4, CDH8, CDH9, CDK12, CDK14, CDKAL1, CDKN2A, CEACAM20, CELSR3, CENPF, CEP112, CFH, CFTR, CHD6, CHGB, CHL1, CHODL, CHRM3, CHST9, CLNS1A, CLSTN2, CMYA5, CNBD1, CNOT2, CNTN1, CNTN4, CNTN5, CNTN6, CNTNAP2, CNTNAP4, COL11A1, COL12A1, COL14A1, COL1A1, COL21A1, COL22A1, COL24A1, COL26A1, COL2A1, COL3A1, COL4A3, COL4A4, COL4A5, COL4A6, COL5A1, COL5A3, COL6A3, COL6A5, COL7A1, CORIN, CPM, CPNE4, CPQ, CRB1, CREBBP, CSMD1, CSMD2, CSMD3, CTNNA2, CTNNA3, CTNNB1, CTNND2, CUBN, CUX1, CUX2, CWH43, CYP4F8, DAB1, DAXX, DCC, DCDC1, DCHS2, DDX3X, DDX60L, DENND1A, DGKK, DIAPH2, DLG2, DLGAP1, DLGAP2, DMBT1, DMD, DNAH1, DNAH10, DNAH11, DNAH12, DNAH14, DNAH17, DNAH2, DNAH3, DNAH5, DNAH6, DNAH7, DNAH8, DNAH9, DOCK2, DOCK3, DPP10, DPYD, DSC3, DSCAM, DSG1, DSG3, DSG4, DSP, DST, DYNC2H1, DYSF, EGFR, EIF2B5, ELMO1, EML5, ENOX1, EP400, EPHA3, EPHA6, EPHA7, EPPK1, ERBB4, ERC2, ERG, ESR1, ESRRG, ETV6, EYA2, EYS, EZH2, F5, FAF1, FAM135B, FAT3, FAT4, FBLN2, FBN1, FBN2, FBN3, FBXL20, FBXO11, FBXW7, FCGBP, FCHSD2, FCRL5, FER1L5, FER1L6, FGF12, FGF14, FHIT, FIP1L1, FLG, FLG2, FLNC, FLT1, FMN2, FNDC1, FOCAD, FOXA1, FOXI3, FOXP1, FOXP2, FRAS1, FREM1, FREM2, FREM3, FRMD4A, FRMPD2, FRS2, FRY, FSIP2, GABRB2, GABRR3, GALNT13, GALNTL6, GATA3, GBA3, GK2, GLI3, GLRB, GMDS, GNAI2, GNAS, GPC5, GPC6, GPHB5, GPHN, GREB1L, GRIA1, GRID2, GRIFIN, GRIK1, GRIN2A, GRIP1, GRIP2, GRM3, GRM5, GRM8, GTF2IRD1, HCN1, HDAC9, HECW2, HELZ2, HEPH, HERC1, HERC2, HIVEP3, HMCN1, HMGA2, HSPG2, HTT, HUWE1, HYDIN, IGFN1, IGLL5, IGSF10, IKZF3, IL1RAPL1, IMMP2L, IRF8, ITGA8, ITPR1, ITPR2, JRK, KALRN, KANSL1, KCNB2, KCNH5, KCNH7, KCNIP4, KCNMA1, KCNMB2, KCNQ5, KCNS3, KCNT2, KCP, KDR, KIAA1217, KIAA1549, KIF26A, KIF26B, KIF2B, KIF6, KMT2B, KMT2C, KMT2D, KRAS, KSR2, LAMA1, LAMA2, LAMA3, LAMC3, LCT, LILRB1, LINGO2, LOXHD1, LPA, LPP, LRBA, LRP1B, LRP2, LRRC4C, LRRIQ1, LRRK2, LSAMP, LTB, LTBP1, LTBP2, MACF1, MACROD2, MAGEC1, MAGI1, MAGI2, MAML2, MAP2, MAP2K4, MAP3K1, MAP3K14, MARCO, MCTP1, MCTP2, MDM2, MECOM, MED12L, MEN1, MGAM, MGAT4C, MIB1, MICAL3, MLLT10, MMP12, MORC1, MROH2B, MROH5, MSI2, MTAP, MTUS2, MUC12, MUC16, MUC17, MUC19, MUC2, MUC22, MUC5B, MXRA5, MYC, MYCBP2, MYH1, MYH13, MYH15, MYH2, MYH4, MYH8, MYO15A, MYO18B, MYO3A, MYO7A, MYOCD, MYOM2, MYRFL, NAALADL2, NBAS, NBEA, NCALD, NCKAP5, NEB, NEBL, NEFL, NEGR1, NEURL3, NEUROD4, NF1, NFE2L2, NFIA, NFIB, NKAIN2, NKAIN3, NLGN1, NLRC3, NLRP1, NLRP13, NLRP4, NLRP5, NLRP7, NLRP8, NLRP9, NOS1, NOTCH1, NPAP1, NPAS3, NRAS, NRG1, NRG3, NRK, NRXN1, NRXN3, NTM, NUP107, NWD1, OBSCN, OR10R2, OR4Q2, OR51I1, OR52E1, OR5AL1, OR6C65, OR8G1, OR8J2, OS9, OSBPL1A, OTOG, OTOGL, OTOL1, OVCH2, OXR1, PADI6, PAK1, PAPPA, PAPPA2, PARD3, PARD3B, PARP4, PAX5, PBRM1, PCDH11X, PCDH15, PCDH18, PCDH9, PCDHA10, PCDHA13, PCDHA5, PCDHB4, PCDHB8, PCLO, PCSK5, PDE10A, PDE1C, PDE4D, PDE4DIP, PEG3, PHLDB2, PIEZO2, PIK3C2G, PIK3CA, PIK3R1, PIM1, PITPNC1, PKD1L2, PKD1L3, PKHD1, PKHD1L1, PLCB1, PLCB4, PLCE1, PLCH1, PLCL1, PLCZ1, PLEC, PLEKHA7, PLEKHH2, PLXNA4, PNLIPRP2, POLQ, POM121L12, POM121L2, POTEA, PPFIA1, PPM1E, PPP1R3A, PPP6R3, PRDM9, PREX2, PRKG1, PRRC2A, PRSS41, PRSS51, PRUNE2, PSG7, PSG9, PTCH1, PTEN, PTK2, PTPRB, PTPRD, PTPRG, PTPRK, PTPRM, PTPRN2, PTPRQ, PTPRR, PTPRS, PTPRT, PUM1, PXDN, PXDNL, QKI, RAB3IP, RABGAP1L, RAD51B, RALYL, RARA, RB1, RBBP8, RBFOX1, RBP3, RELN, RGPD4, RGS7, RIMBP2, RIMS1, RIMS2, RNF43, RNGTT, RNLS, ROBO1, ROBO2, ROCK1, RORA, ROS1, RP1, RP1L1, RPS6KA3, RTL1, RUNX1, RUNX1T1, RYR1, RYR2, RYR3, SACK1B, SACS, SALL1, SAMD12, SAMD5, SAMD9, SAMD9L, SCAND3, SCFD2, SCN10A, SCN11A, SCN1A, SCN2A, SCN3A, SCN5A, SCN7A, SCN9A, SDK1, SDK2, SEC22B, SELP, SERPINB11, SETD2, SETDB1, SEZ6L, SF3B1, SGCD, SGCZ, SGK1, SHANK2, SHQ1, SHROOM3, SI, SIGLEC1, SIGLEC16, SIPA1L3, SKAP1, SLC26A8, SLC35E3, SLC35F1, SLC38A3, SLC39A11, SLC44A5, SLC8A1, SLC8A3, SLC9C2, SLCO6A1, SLIT2, SMAD4, SMARCA4, SMG1, SMYD3, SNCAIP, SND1, SNTG1, SNX29, SOCS1, SORBS2, SORCS2, SORCS3, SORL1, SOX6, SPAG16, SPAG17, SPATA1, SPEF2, SPEG, SPHKAP, SPIDR, SPON1, SPOP, SPPL2B, SPTA1, SRCAP, SRD5A2, SRGAP2B, SRPK2, ST6GAL2, STAB1, STAB2, STARD9, STAT6, STEAP4, STK31, STK33, STXBP5L, SUMF1, SUPT3H, SVEP1, SYN2, SYNE1, SYNE2, SYNPO2, TACC2, TAF1L, TANC2, TBL1XR1, TBX15, TDRD5, TENM1, TENM2, TENM3, TENM4, TEX14, THADA, THSD4, THSD7B, TINAG, TLL1, TLR4, TMEM132B, TMEM132C, TMPRSS11B, TMPRSS11E, TMPRSS2, TMSB4X, TNFRSF14, TNN, TNR, TNXB, TP53, TPH2, TPO, TPTE, TRANK1, TRAPPC9, TRHDE, TRPM3, TRPM6, TRPS1, TRPV5, TRRAP, TSFM, TSGA10IP, TSHZ2, TTC28, TTC6, TTN, TUBA4B, TUG1, TYW1B, UBR4, UBXN8, UGT2B4, UGT3A1, UGT3A2, UHRF1, UNC13C, UNC5D, UNC79, UNC80, USH2A, USP29, USP32, UVRAG, VCAN, VHL, VMP1, VPS13B, VWDE, WDFY4, WDPCP, WDR49, WDR87, WNK2, WWOX, XIRP2, XKR5, XPR1, XRRA1, ZAN, ZBBX, ZBTB20, ZDBF2, ZFHX4, ZFPM2, ZMAT4, ZNF208, ZNF33B, ZNF469, ZNF518A, ZNF521, ZNF536, ZNF560, ZNF728, ZNF729, ZNF761, ZNF804A, ZNF804B, ZNF831, ZNF99
